Paper: PMC10990276
Source: Rummagene, which extracts columns of genes from supplementary tables. Genes are given as human symbols even where the study used another organism, and not in the table's order.

Column: sciadv.adk3674.nxml-Table_3-Unnamed_0
Genes (12): LGALS9, CXCL9, EDAR, MEPE, PDLIM7, CCL23, SNAP25, EPHA1, CHI3L1, PGF, SCGB1A1, TNFRSF11B

Column: sciadv.adk3674.nxml-Table_4-Unnamed_0
Genes (19): OSCAR, LRRN1, CD200, CD276, CRIM1, TNFRSF11A, DNAJA2, BSG, IL15, IFNGR1, CLSTN2, CXADR, DPP10, VEGFA, NELL2, TNFSF12, FGF5, ROBO1, FLT3LG

Column: sciadv.adk3674_sm.pdf-1-Unnamed_0
Genes (13): SULT2A1, SNAP25, ENAH, REG4, IL15RA, SCGB1A1, IL11, SCGB3A2, CHI3L1, GBP2, DGKZ, CCL21, MYO9B

Column: sciadv.adk3674_sm.pdf-2-Unnamed_0
Genes (10): TFF2, FABP1, REG4, SNAP25, DAPP1, LGALS4, PREB, TRAF2, CHI3L1, CCL21

Column: sciadv.adk3674_sm.pdf-8-Unnamed_0
Genes (15): TREM2, CD276, IL10RA, MMP10, MERTK, FIS1, GALNT3, MEGF10, ROBO1, BTN2A1, AGRN, AMN, PLAUR, SCRN1, AOC1

Column: sciadv.adk3674_sm.pdf-9-Unnamed_0
Genes (21): STX8, CXCL14, SLAMF7, HGF, WFIKKN2, MMP10, IL7, IL2, WNT9A, IL33, IL13, IL10RB, BSG, DNAJA2, SMOC2, LAT, TGFB1, NTF3, CXADR, VASH1, GALNT3
